Source: Rummagene, which extracts columns of genes from supplementary tables. Genes are given as human symbols even where the study used another organism, and not in the table's order.

Genes (892): SLC7A7 P3H2 PAM TIPARP SLC4A7 TP53INP1 MERTK PDGFD APOC1 TWF2 COL5A1 CAST HPGD DBNDD2 IL6ST CGN SLC2A1 TTYH3 PCCA TBC1D16 SCGB2A1 H2BC5 LEFTY2 ITGA1 SLC7A2 PLAGL1 PTH1R TPK1 SYNE2 SCARA3 IRF8 NRP1 ATRIP GPR65 PDLIM7 ABHD8 DAPK1 MAP3K8 STXBP5 PAMR1 TMPRSS4 AHCYL2 LOXL4 GPC6 CASTOR1 CITED4 MUC1 APCDD1 MRPS6 JUNB DPYSL4 ST6GALNAC3 EDN1 ELP3 LAMA3 ANKRD29 VPS37B ACACB BAIAP2L2 CRACR2B TBC1D8 TGFA SLC43A3 RHOB SNX29 CRISPLD2 ATP1B1 LRRC49 GNA12 CADM1 PRR15L SYTL3 CYP1B1 PHLDA1 ABCG1 TSC22D1 DGKD SHROOM3 LAMB1 GALNT9 ENTPD3 MS4A7 SLC31A2 H2AX DNAJC15 ARID5B OLFM1 DKK3 TYROBP TEF ADK ARNT2 CDCA5 ITGA3 PHGDH JAM2 BHLHE40 CLIP4 ZNF789 MFAP2 KRABD1 HNMT DOCK8 CGNL1 NUPR1 ANK3 AURKA AGR2 DLGAP5 FGD3 SOX7 FOXD2 TSC2 AKAP7 NPC1 IL27RA SPSB2 NTN1 LCP1 UCKL1 ABLIM1 ALDH1A3 PLEKHH2 ALKAL2 SORBS2 NPTX2 ALOX5AP ELN SACS PLEKHA4 PAQR4 NES PAX8 PDK4 CCL15 PEDS1-UBE2V1 UBE2T NMB RIPK3 SNX30 RAB11FIP1 RETSAT AHNAK2 SGK1 LAMP2 ARHGEF6 NDC80 NFKBIZ MGAT4A NLGN1 ECHDC3 GAB2 ST6GALNAC1 TAGLN NHS RARRES1 TMEM63A NDRG1 BACE2 SEC14L1 ENDOG CDH11 FGFR3 IQGAP2 TJP2 PDGFRL SULF2 HOMER2 RETREG1 PIM1 NQO1 ATP1A1 GPSM3 GATA2 GINS2 CAP2 IGFBP3 SRGN DSP GLA RAD54B STAT4 DEGS1 SLF2 ENPP2 HCST PBXIP1 IL1R1 ATP2A2 PACSIN1 ALPL GARNL3 NFIL3 GADD45G PROSER2 CLCF1 DSEL TMEM268 LARP6 SFRP4 PABPC4L RBBP7 C1QTNF5 PTP4A1 RAB25 PRLR NANOS3 FEN1 CSF3R RBMS1 KLRF1 SH3BGRL2 ACACA CCNK CNPY4 CACNA1G FLNC WDR77 KLRB1 CTSK ARHGAP30 MCM2 ADGRL1 REPS2 LFNG MITF CLDN23 DCXR SNCA TOB1 ALDH3B2 TGM2 HPN NREP NDP TNS1 RPS6KA5 CYP8B1 TMEM140 SH2D4A MED24 FBP1 NEK2 MATN2 LAGE3 NRBP2 SOBP ARRDC2 RNASEH2A FILIP1 CDC14A KLF4 CHLSN PARM1 SQLE LGALS9 NECTIN2 RAPGEFL1 MARCKSL1 CAPZA2 PDZRN3 CHEK2 DHCR7 NBEAL2 PAEP NCKAP1L DOCK9 ALG3 TNFRSF1B BNC2 SLC33A2 POLD1 POLA1 PKIG PERP TRNP1 GCNT2 TBC1D2 RCOR2 CLIC6 PIGR TSC22D3 RAPGEF5 NRXN2 SCNN1D GAMT TENT5A OLFML3 CBX1 OVOL2 LTBP2 CDS1 HLA-B CHGA STC2 SPINT1 MLLT11 CDH13 SERPINF1 ARSG PTPN3 ABHD11 RHOBTB3 WIPI1 IGSF3 SCNN1A NOC4L S100A11 C19orf33 MAOA HES5 RDH10 ENTPD1 ECSCR PPP3CA GRB7 CDCA8 HOXB5 PPP3CC TLE2 NAV2 IL33 RIPOR2 CKS2 ULK4 HK2 DHRS3 MAL KLF9 SCGB1D2 KAT2B ENPP1 GSN MYO10 ALDH2 CD58 ABCC3 TXNDC5 ALDH3A2 BTAF1 OSR2 CA12 ZDHHC12 TMTC1 SPC24 VTCN1 FGL1 SLC45A1 RERG MVP TGFBI ARSB ARL4A TMPRSS2 CLEC2D ATOH8 LRRC26 TBXAS1 LAMC2 TPX2 CCDC85C ELAPOR1 RHOD RUBCNL SLCO3A1 ISG20 TRAK1 IL4R PIP4K2C TM7SF2 PFKP PGM2L1 THBS1 CBLC H2AC19 TMEM154 SERPINA5 SFXN2 TMEM106C CRABP2 SERPINA1 TUFT1 SLC12A8 GAS6 GLYCTK CDKAL1 RBP7 IGFBP6 CTSL SNRNP200 IER3 ACOX2 TESC NBL1 FAXDC2 TSPAN15 TGIF2 PLAT MCM4 FCRLB CTSV HSPA2 DLG5 PRSS23 MAFF CAV2 EPHX2 TMEM144 GNLY LRATD2 MAGEF1 LINGO1 S100A10 CENPN CRIP1 ASTN2 ARHGAP9 GEM ACSM3 CSAD ATP6V1G2 JUP INHBB RAI1 LRP1 DEPTOR SLC16A9 QDPR MTHFD2 RUNX1T1 BEND6 TAGLN2 SEMA3C PMEPA1 PRKAG2 GJB2 INSYN1 ESR1 SCNN1G IL2RB PALLD MYC RHOBTB1 RORC CLIC3 PLCL1 TMEM100 CD9 EFNA1 SCARB1 PRAG1 DNAJB5 TNFRSF19 FNIP2 AP1B1 GPR160 PLPP3 LRRC32 PTGDS RAC3 DACT2 TCIM AR H2AC20 ADCY1 ARHGAP24 STMN3 ERRFI1 ISOC1 TMEM64 PGCKA1 MCL1 TENT5C IGFBP2 FOXO1 HCK AMOT CLDN7 AGTRAP GABRP ARAP1 TMTC2 PAG1 ADRA2A TRIP13 NAPEPLD COXFA4L3 NPAS3 TOP2A PRDM1 GCLC COBL CMTM7 FILIP1L GFOD1 SPSB1 CLDN5 ZC3HAV1 SYBU SBNO2 EPAS1 KCNK1 MMD PKP4 SLC44A1 LSAMP PEMT THAP10 CHDH SLC37A1 HNRNPA1 SLC9A2 EGFL6 CRIM1 LRMDA GNPTAB SLC15A4 MLPH POLD4 PLXNA3 PPM1M CDR2L SEMA3B LYN EPB41L2 CSRNP1 CARD10 ZNF436 PLD1 TUBA4A RAP1GAP AIF1L CHCHD6 CPT1C GPRC5C NEDD9 FRAS1 KYAT1 DPP6 CCL14 RAC2 HMGN5 SUGP2 ABTB2 MGP IL18BP GOLM1 ATL3 LY6E SFRP1 DNAJC3 VSIG2 FOXS1 MYO1E SEMA4D C11orf96 KIFC2 MTURN SLC1A1 SSPN HGD LPAR3 KCNMA1 BCAT2 FTH1 SRD5A3 B3GALT4 CKS1B ID1 WIPF1 MAP3K5 LMTK3 ELOB PDZD2 ZNF185 AHNAK COLEC12 FZD4 HEY2 H2AC18 CHKA EYA2 SMOC2 SESN3 FBLN2 RND3 ABCA1 TSHZ3 FRAT2 TRPC6 TPBG CARMIL1 SOX13 LPAR2 KCNMB4 FAM3C RASGRP1 SPON2 NINJ1 C1QTNF6 ELF3 SLA VAV3 ME3 KHNYN KLF6 PXDN PPP2R2C SPOCK2 ADORA1 DIO2 CD55 PPL BMPR1B EMCN ACP5 ATP7B ATG16L1 ANKRD35 KRT7 TRIB3 METRNL BTG2 CERK ARHGAP10 ATP6V1G1 IGFBP4 RNF125 RFC4 TUBGCP6 ALDH1A1 WDR74 ASB13 STEAP3 E2F2 RACGAP1 CA2 ADHFE1 RNASET2 NME4 SYT7 CRYL1 STXBP2 NTHL1 DLL1 SCGB2A2 KRT19 DENND2A PGR PNPLA2 KCNK4 CYFIP2 SRGAP3 PTPRE HES1 LAPTM4B TNFRSF10A KYNU LBH CLEC11A MXRA8 LSS CITED2 CASZ1 C12orf75 GMPR BAIAP2L1 KLF5 FCGR2A OGFOD3 FREM2 RASSF5 SLC22A4 CSRP2 LPCAT3 PTGS2 SPOCK1 OLFML2A CDKN3 GLRX CAV1 NIBAN2 PLAAT3 TM4SF1 WASF3 IL11RA CEP78 PNPLA7 TMEM26 MFSD6 TFCP2L1 FLRT2 SCUBE2 LMNB1 WAS SLC29A3 LEP CLIP2 EMILIN2 KIAA0513 ACP6 GLIS3 DCDC2 SLC38A1 ENPP3 TMEM44 PLOD2 ICA1 MCOLN2 STC1 TLE1 DKK1 MYO5A SLIT3 EML2 SOCS1 P4HA1 PRR15 DYNC2LI1 ARSD PCDH20 OVGP1 BIRC3 IDH1 MAP7 TRMT44 NNMT TACC2 ANGPT2 VAMP8 DDIT4 TSPAN8 EFHD1 NFIX ANAPC4 TXNRD1 BAALC LGALS3 TAMALIN TRIB1 NUDT1 TMBIM1 TACSTD2 S100A4 TLR5 ADGRL2 CENPL PDGFC STX18 GPER1 MRPS2 CNDP2 ISYNA1 ACKR2 SLC44A4 TUBB2B NPW HACD1 SH3RF2 CD44 MDK GREB1 TPD52L1 SLC1A4 TLCD1 MALL PACSIN2 INAVA CORO2A RNF150 VPS13D RASAL3 NT5DC3 MYB PPFIBP2 LMCD1 TCF19 CCN1 APOE POU5F1 PCSK1N CDK2 DPY19L1 MET TYSND1 TOP1MT ALCAM NKD2 POC1B PSAT1 MECOM PPARG MYL9 ACSL1 SLC2A8 ELL2 RAB31 NEK6 TNFRSF12A MYL6B SFN CLEC3B AIF1 HIPK2 ATF3 MMP2 IGDCC4 TSPAN13 NEIL2 MOCS1 C6orf141 RAB15 SLITRK4 DUSP2 PDPN DUSP5 PNKD TCEA3 ERP27 SLC43A1 CDK4 C1S ZHX3 MRGPRF ECT2 TSPYL5 ZNF814 THNSL2 FBXO32 TFF3 PAPLN SERPINA3 FMOD SH3YL1 NRCAM SAMD3 MEX3B RILPL2 CEP55 PYGL SLC16A3 ZDHHC14 ANXA4 SNX8 ALDH1A2 ENC1 H1-2 ST6GALNAC2 AKR1C4 ANO1 LRRC1 UBE2C EML1 PTPRCAP UBE2H ASS1 CNKSR3 ACOT11 PTGS1 NSG1 SLC7A8 CYGB GALNT4 TMEM37 ITGA6 IRF2BP2 MMP7 SNX10 KRT8 LRFN5 ANXA2 ERN1 THRA SACK1H SLC2A9 EVPL NR4A2 NRIP1 GPR137B SHC2 CYB5A DYSF ELOVL6 JUN SLC40A1 CDYL2 DAXX MCM7 RHPN2 SLC39A6 SHANK2 SLC22A5
Column: 41598_2018_29462_MOESM2_ESM.xlsx-TableS14-Unnamed_3
Caption: cycle and these were combined as proliferative (P) stage for most subsequent analyses (Table **S1**)  Dataset 2

Genes (890): VAV3 CKS1B RERG IGSF3 SLC29A3 SHROOM3 PCCA BAALC KRABD1 RFC4 KLF5 LAMA3 CACNA1G PERP S100A4 ST6GALNAC2 ENC1 ZNF814 ECT2 RAB11FIP1 PAX8 PIM1 ALCAM ULK4 ABTB2 SULF2 ECHDC3 MYO5A RAC3 TJP2 KLRB1 SHC2 SOX7 KCNMA1 DLGAP5 C1QTNF5 HIPK2 MAP3K5 MARCKSL1 TCEA3 NPC1 GAS6 CEP78 NFKBIZ MGAT4A DUSP2 PPARG METRNL MGP ALOX5AP DLG5 RAB15 MAP7 RASSF5 COLEC12 CSAD TUBA4A HSPA2 LMNB1 TWF2 CSF3R PKIG PLAGL1 TOP2A UBE2H SEC14L1 CDKN3 DYNC2LI1 TNFRSF1B PRDM1 TEF SOX13 ARL4A GPC6 KLRF1 P4HA1 CLEC2D KCNMB4 DDIT4 DPP6 CYFIP2 LPAR2 CYP8B1 NQO1 HMGN5 RHOBTB1 TOB1 RHOD VSIG2 PFKP ELAPOR1 SSPN DGKD EML1 FLRT2 GAB2 RILPL2 NTHL1 EMCN TLE1 LPAR3 TOP1MT CDK2 IGFBP3 CRABP2 CARD10 MET SRGN TLCD1 TSPAN13 SLC7A8 SPOCK2 SMOC2 SLC4A7 FAM3C ANKRD35 CD55 GATA2 DPYSL4 PRR15L H2AC20 DEPTOR CITED2 SPINT1 MYL9 DOCK9 THBS1 RAPGEF5 PIGR IRF2BP2 PACSIN2 ENDOG ENTPD1 PPP3CA CLIC3 CLCF1 H2AC19 FAXDC2 SLC2A9 CHDH QDPR DAPK1 TPD52L1 RDH10 ALDH3A2 POC1B TRIB1 CEP55 PARM1 SGK1 TTYH3 PDZD2 LYN CITED4 LRRC32 GABRP SLC16A9 KLF4 CADM1 KIFC2 APOE OLFML2A RARRES1 ERN1 PTP4A1 LAPTM4B MCOLN2 SLC45A1 SLC40A1 CDCA8 ELL2 SESN3 CAV2 PABPC4L S100A10 LINGO1 GLIS3 CNKSR3 PPFIBP2 CHEK2 CAV1 BNC2 TYROBP TAGLN MAP3K8 AKAP7 LY6E ARSD IL11RA ST6GALNAC3 TPBG CENPL SACK1H LAMB1 ME3 LEP CRACR2B GPR160 MYO1E TACC2 KLF6 TAMALIN ASS1 NFIX WDR74 SLCO3A1 MALL PNPLA7 ID1 FREM2 PGCKA1 GNA12 NUDT1 IL1R1 JAM2 TUBB2B NHS DSEL RNF125 LRFN5 CTSL CDS1 STC1 SERPINF1 SLC7A2 ATG16L1 LRRC49 FOXO1 TFCP2L1 TBXAS1 MRPS6 ZC3HAV1 LRMDA SLC1A4 P3H2 EPHX2 WAS RND3 LEFTY2 NES CLIP2 DHRS3 E2F2 S100A11 DSP LGALS9 ALDH2 PDGFC TMEM144 ACSL1 NPAS3 DKK3 SLA CBLC ACKR2 NR4A2 PHGDH ERRFI1 PPP3CC MCM2 TYSND1 NDRG1 GAMT CHGA SCGB1D2 CLDN7 SLC15A4 SCUBE2 WIPF1 JUNB FOXS1 SLF2 FLNC CA12 ZNF185 PLAAT3 NDC80 REPS2 ALPL CNDP2 FEN1 FMOD TRNP1 AHCYL2 SLC7A7 NEDD9 ANK3 IER3 PNKD VPS37B LAMC2 RIPK3 NECTIN2 GPRC5C ANGPT2 SCNN1D GRB7 SLITRK4 CCNK CDH13 VAMP8 NRXN2 TCIM LRRC1 HEY2 ARSG SOCS1 GLA CAP2 HACD1 SPSB2 PAPLN ARHGAP9 HOMER2 TRMT44 SBNO2 TBC1D2 MXRA8 DUSP5 PYGL ENTPD3 FBXO32 TGFA PPM1M CPT1C PBXIP1 BTAF1 PKP4 PGR ARSB PDPN SYBU TNS1 GJB2 KRT7 IRF8 POLD1 FBP1 VPS13D APOC1 TAGLN2 DENND2A SFRP4 SLC44A1 CENPN ABCG1 TSHZ3 GPR65 BAIAP2L2 ALG3 OLFM1 NEK6 ALDH1A2 ACACA ATRIP MLLT11 CDYL2 TGFBI ADGRL1 ATOH8 RACGAP1 CYP1B1 SORBS2 THAP10 UBE2C MVP CORO2A ECSCR SRD5A3 DYSF ELOB LPCAT3 ZNF436 SLC22A4 CD44 TMEM26 KYAT1 DNAJC15 APCDD1 ENPP2 H1-2 TM7SF2 NKD2 HCST CAST H2AC18 BACE2 MYL6B NANOS3 MAOA PDGFRL EFHD1 PLOD2 DNAJC3 BAIAP2L1 GFOD1 PRLR SRGAP3 ST6GALNAC1 RASGRP1 ABLIM1 ANAPC4 PLEKHA4 LSS BHLHE40 CCN1 ALDH1A1 C11orf96 KCNK4 PHLDA1 NAPEPLD ATP6V1G1 ATP1A1 ABCC3 SLC38A1 NLGN1 MMP2 OVOL2 TGIF2 NAV2 AURKA COXFA4L3 SNX10 NPW LRATD2 EYA2 RAB25 AR DBNDD2 NMB MMP7 UBE2T LAMP2 ELN NRIP1 DCXR BMPR1B TFF3 CMTM7 SPON2 SAMD3 RUNX1T1 PALLD PAQR4 DPY19L1 CDC14A TMTC1 AIF1 CGNL1 ARHGAP24 SCNN1A EPB41L2 STX18 DIO2 PPP2R2C HNRNPA1 INHBB ANKRD29 ELP3 ADGRL2 ATP2A2 ATL3 CDH11 SOBP TPK1 TNFRSF19 CERK ITGA3 SLC39A6 LTBP2 AHNAK HGD STXBP5 GMPR MEX3B CDK4 PRR15 HOXB5 PTPRCAP SLC43A3 C6orf141 SLC16A3 JUP BIRC3 RNASEH2A HPGD RAC2 GCNT2 SYTL3 RAP1GAP B3GALT4 STAT4 AGTRAP PLXNA3 SH3YL1 RHOBTB3 TSC22D3 NDP MERTK SCGB2A2 PTGS2 RASAL3 SNX30 LMTK3 RHOB ATF3 IQGAP2 ITGA1 GEM GNPTAB ADRA2A SLC2A8 ISOC1 GINS2 SFXN2 ANO1 ATP6V1G2 INAVA HK2 RAPGEFL1 TBC1D8 SQLE MMD AKR1C4 TMEM37 HPN TMEM63A NEIL2 GLRX KLF9 SYNE2 SCARB1 TMEM44 H2BC5 MTHFD2 TGM2 KCNK1 PMEPA1 C19orf33 SPC24 CAPZA2 CDKAL1 CRIP1 ARHGAP30 MOCS1 MECOM ADCY1 RPS6KA5 MITF IL2RB GALNT4 OVGP1 TSPYL5 HES1 LSAMP NUPR1 RBBP7 CYB5A EGFL6 PAMR1 NEK2 ZDHHC14 LARP6 CDR2L CCL15 TP53INP1 PTPRE GALNT9 H2AX TMEM140 PTGDS LMCD1 IGDCC4 VTCN1 EPAS1 ENPP3 LFNG ARRDC2 SLC31A2 RIPOR2 TNFRSF12A MS4A7 SLC37A1 RORC TRPC6 TM4SF1 AP1B1 PLD1 LBH RETREG1 PCSK1N ATP7B PRKAG2 MATN2 KYNU PXDN CASZ1 ASTN2 ADK FCGR2A NT5DC3 PDZRN3 ALDH1A3 TMPRSS2 PLEKHH2 NRCAM DKK1 TNFRSF10A ERP27 THNSL2 RNASET2 SCARA3 SERPINA1 MAFF PLCL1 HLA-B AMOT KRT19 CCL14 HNMT NFIL3 OGFOD3 PAG1 TBC1D16 ABHD8 SLC33A2 ARNT2 MYB DNAJB5 CRIM1 NPTX2 DOCK8 POLA1 RHPN2 GPER1 BTG2 JUN CLDN5 PSAT1 EVPL SLC22A5 SNX8 SLC9A2 CA2 BEND6 FZD4 MUC1 ELOVL6 FNIP2 EFNA1 CBX1 IGFBP4 ABHD11 CSRP2 FBLN2 IGFBP6 PAM C1S RUBCNL FOXD2 SLC2A1 COBL PGM2L1 KIAA0513 ACOT11 SERPINA5 BCAT2 ANXA2 STC2 ATP1B1 EMILIN2 ARHGAP10 NINJ1 FGD3 PTGS1 CHKA PNPLA2 RBMS1 IGFBP2 TIPARP IL4R ADHFE1 GLYCTK MDK CLIC6 CHCHD6 SEMA3B CASTOR1 WIPI1 MED24 PEMT CRISPLD2 C12orf75 GSN NRBP2 THRA NOC4L NRP1 RAI1 TRAK1 CYGB DACT2 ACOX2 ESR1 NTN1 RCOR2 TSC22D1 FGFR3 WDR77 FTH1 SERPINA3 SPOCK1 OLFML3 TMPRSS4 HCK PDLIM7 MAL NNMT DHCR7 GPR137B MLPH STMN3 AHNAK2 TENT5A TSPAN8 STEAP3 CLEC3B CD58 SUGP2 MRPS2 CLEC11A TMEM64 SACS MTURN FRAT2 SEMA3C CGN ACSM3 SH2D4A TMTC2 TLR5 PDK4 WASF3 GARNL3 ARAP1 GADD45G FILIP1L MYC POLD4 TUBGCP6 PLPP3 SNCA EML2 MAGEF1 PEDS1-UBE2V1 NBEAL2 ZHX3 TRIP13 TMEM268 TMEM106C ELF3 GNLY DLL1 SLC44A4 TMEM100 TENT5C SFN NBL1 RAB31 POU5F1 AIF1L MYO10 TRIB3 TLE2 ICA1 PRSS23 ISG20 PACSIN1 TXNRD1 COL5A1 UCKL1 ABCA1 SNRNP200 OSR2 MFSD6 CRYL1 DAXX SPSB1 NCKAP1L ACACB SYT7 ITGA6 SFRP1 CKS2 PLAT PTH1R CLIP4 FCRLB LGALS3 ASB13 DCDC2 ALDH3B2 LOXL4 LRP1 TCF19 MCM4 RETSAT GREB1 IL33 RAD54B ARID5B PPL IL18BP CARMIL1 IL27RA PCDH20 SLIT3 SH3RF2 CNPY4 SEMA4D FGL1 RBP7 TACSTD2 AGR2 PROSER2 ADORA1 ALKAL2 PDGFD CSRNP1 TSPAN15 LAGE3 CTSK TXNDC5 LRRC26 SH3BGRL2 MRGPRF SLC43A1 PTPN3 ZDHHC12 SCGB2A1 KRT8 GOLM1 MCL1 EDN1 MCM7 STXBP2 PIP4K2C FILIP1 TESC SLC12A8 SLC1A1 INSYN1 RNF150 ENPP1 GCLC ACP6 GPSM3 CLDN23 SNX29 ANXA4 KAT2B NIBAN2 KHNYN FRAS1 DEGS1 ACP5 MFAP2 CHLSN CD9 PAEP SHANK2 NME4 ZNF789 CDCA5 CTSV NREP TMEM154 TSC2 SCNN1G LCP1 TPX2 IDH1 ISYNA1 TMBIM1 C1QTNF6 ARHGEF6 IL6ST CCDC85C TUFT1 HES5
Column: 41598_2018_29462_MOESM2_ESM.xlsx-TableS14-Unnamed_4
Caption: cycle and these were combined as proliferative (P) stage for most subsequent analyses (Table **S1**)  Dataset 2

Genes (894): GPRIN1 SOX6 AQP8 MRC2 NCF4 DOP1B IGFBP1 KIF12 CYP24A1 BMP7 CLIC5 SDHAF1 IGHMBP2 ANKFY1 A1BG SCGB3A1 SLC25A51 TCAIM ADAM28 PEBP4 MTUS1 CDCA3 JUP PSEN1 EXO1 GDPGP1 RNFT2 RPP25L IGDCC3 NPAS2 ZNF586 ALOX15 SV2A RGS16 ABCA3 BAIAP2 CRISP2 ESS2 PHLPP1 GPR143 LIN7B GAS6 RYR1 FXYD2 GREP1 EBAG9 ORAI2 LTF ZNF608 FCGR3B HMGCS2 ST8SIA2 AGMAT CDK2 KIF3C LMF1 C7 EEPD1 PLA1A ST8SIA1 GAL3ST1 C3orf18 GAN FREM1 MAST4 LMOD1 SLC51B GAS2 DNAJC16 LCAT AKAP7 CDHR3 BCO1 NCALD PSRC1 RGS7 TMPRSS4 HTRA4 LIMK2 PMEPA1 NLRP3 MPST TMC1 TCF12 PKHD1L1 H2AC8 BCAS3 STXBP1 TXNDC5 HPN ITIH2 TMEM17 PDE6B BMPER KCNF1 TCF19 SLC45A3 SLC2A12 C17orf67 PDE6A NT5DC3 CDH3 CYP4X1 MAPK8IP1 DNTTIP2 CLDN4 HS6ST2 BANK1 CCDC171 CA9 DOCK5 DIO2 PCDHA2 PDF DKK1 BRF1 IRX5 C1QTNF7 KMO LRRC8C BTBD6 BCL7A ACY3 IGSF9 LYPD6B SACK1E SFXN5 ARHGEF10L SLCO3A1 SPDEF CCL23 TNFRSF18 GET4 ATP2C2 ANXA13 PKP4 DEDD BAG1 CAPN3 PIK3C2B S100P LAMA3 TPK1 RASAL1 ZNF597 TLR6 OCA2 IGDCC4 PDGFB ADPRHL1 GLI1 TOM1L2 AQP3 VEZT HERC3 SNAP25 PWWP2B REEP1 EPHA4 SPTBN4 C6orf132 RASD2 CENPA BCL2L12 CHD3 KCNH2 ASS1 UVRAG ELN CAPN9 ADAM12 BICDL2 MTCL2 TMEM132D OXER1 LGALS3 BPIFB1 APOM PDCD6 ZC3H12A EGFL7 GATM H2AC21 UBE2D2 PTGES OSR2 RGS6 PDZK1 CORO6 PRKDC AZGP1 FBXL16 PAGR1 CNTN1 TCF21 LRRC26 GRHL1 HSD17B14 PDLIM3 RAB11FIP4 ZSCAN22 LAMB3 NCCRP1 CRB1 PDLIM7 TMEM255B PTPN14 IRAG1 H2AC18 MED23 NAA60 KCNH3 EDN2 GLIS3 AVL9 CEP85L SLC7A9 HECW2 STXBP4 FYB2 ABLIM2 SLC44A1 SAPCD2 MKI67 TAC4 ADK EPB41L4B RCBTB1 LRRC15 MANEAL WFDC3 TRAPPC6B STMN3 ADAM8 LRRC31 KLK1 TGM2 PRKAR1B MEF2A DSP CFAP45 RELN SPIDR AJAP1 STEAP4 KCNB1 RERGL PAX2 CCDC117 NTM ATP8B3 ECE1 IGF2 ADM5 MBLAC1 LPIN2 SULT1A2 ZNF286A COL28A1 PAX8 RHPN1 PAMR1 DCANP1 KCNS2 ATPSCKMT IL11RA SIAE RUSC1 KRT24 PKP3 MB ARSB GP2 COL24A1 GRB7 MAD1L1 CYP26A1 CCN4 PODXL2 CISH DTNBP1 FAM222A MDK ELK4 AURKB H2AC7 GAD1 DEGS2 MCM7 FABP6 CDYL2 AKTIP SUGP2 CNGA1 SLC6A17 TRIM17 TPSB2 DTL CAMK1D GLYATL3 CCDC107 APBB2 ARFGEF2 P4HA1 ZNF385B CNTROB DNAJB6 APOA1 PRB2 CYP4F11 FAM110C SYT1 ALK IRF5 MGLL GALNT16 DOK7 PKIA LETM2 PDE4DIP PBK MAPK14 KLRF1 RAPGEF4 SHC2 EPG5 ANO4 TMEM252 ATP2B2 BRCA1 SLC18A2 LY6G5C CUTA ADAP1 PTPRJ GEM QTMAN SYNE2 STAP2 ARL4A TMPRSS13 GDPD3 PPP1R14C SLC16A6 SUSD4 TPGS1 SEMA3B GUCA1B PTGS1 IPPK TNFRSF6B ESPN DNM1 PPP1R3B MAX HAP1 ABCG2 KREMEN2 CDK18 OSM SCNN1G LPIN3 PLA2R1 MBNL1 CORO2A PRMT7 KLF10 CXCL13 NRIP2 COL26A1 GAREM1 LGALS9 COXFA4L3 SYT3 C8orf34 TNFRSF11B FABP3 GINS4 FOXP1 GALC FNBP1L MAL TSC1 GCSAM PAG1 TH RDM1 PPARG DICER1 COL22A1 PRDM1 GABPB2 PTPRN2 KANK4 ERICH3 FGF18 ZBTB7C KLB CLSTN3 ANKZF1 LDHD ZNF236 FGL1 SCAMP5 GPER1 ACBD6 NR6A1 RLN2 WWOX DCLRE1C ZBTB16 ASF1B FRAT1 SYNGR1 NFE2 MINDY1 PKMYT1 CPT1A PLEKHA7 PTCH1 SHROOM1 NTN4 NIPAL2 REPS2 SHISA2 PMEL UGT8 TTYH2 KRT80 ECSCR ZPLD1 MN1 MFAP2 CCDC68 COMP TTC9 AKNAD1 BBS5 RAP1A MTFP1 TMEM258 RWDD1 TCF7 CP ADAM23 FAM181A LSS TACC3 TNFAIP2 HAAO HIP1R ANXA9 KLF6 TMPRSS3 GNA12 CAND2 ZNF556 PRB1 EFR3B RARRES1 PI4KA SEMA3A COL27A1 REN SAXO5 GLIS2 CSRNP3 NCF2 SH3BGR PRDM6 NPM1 DAPK2 WHRN RPS6KA2 KRT34 LAT2 TIFA RRM2 MUC5AC RNF212 CAPN8 DGKE GRB14 FERMT3 ZNF536 KIF23 SIRT2 FST GCLM C17orf75 KAT6B TCIRG1 AGT GNAO1 SLC39A3 SAMD14 PTPRO ATAT1 HERC2 BEND6 LRP4 TMED6 FIMP1 CHLSN RINL DLG3 RBM20 GCOM1 TMEM164 SLC2A9 CLSTN1 PC SLC47A2 CDK5RAP3 C1orf105 MAP3K20 FXYD4 JAK1 MCF2L2 SLITRK6 CNIH3 SLC9A6 FAM234B LKAAEAR1 SYTL2 SPTBN1 IKZF2 MUCL3 OAZ3 TAFA5 RNF125 SEMA3D PLCH2 CHRNA5 AK2 PIP4K2B LRRC1 KCNK15 SH3BP2 CRACR2A PLAAT3 AZIN1 SULT1A1 KIF5C SNCA PASK TJP2 BRAF DGKA CASZ1 CUX2 CPB2 TP63 TESMIN MEGF6 SEC14L2 CHST13 CCBE1 SLC60A1 VIPR2 ZMYND8 ENTPD5 LOXL1 HNRNPM CDT1 LPAR3 LGALS2 TANK SERPINA1 NPR3 GNL3 AOX1 PPP1R12B SUN1 SMTNL2 SERINC5 C12orf60 BIRC3 DNAJB5 H2AC11 PRELID1 MRFAP1L1 NRXN1 CABLES2 TOR1AIP1 CCDC85C SPC25 IL7R CLDN11 PRR4 HGD KCNIP4 DENND3 DRC8 ABAT VASH2 GLCCI1 BTK MICA LCNL1 PCDHA1 DCUN1D2 ABCC9 MTHFR RAB30 CACUL1 LBH AGTR1 SORCS2 SGO1 NPHP1 ECE2 NACC2 SGMS1 GIGYF2 CAMSAP3 ANKRD29 IL17RB TNS2 MUC13 ASCL1 TUBB2B BEND3 ESRP2 ESPL1 MYOZ3 PFKFB2 ANO2 CCL28 BIK RUBCNL PARD3 POU2AF3 TSC22D3 SNTN ZNF3 ZDHHC20 CLDN8 EEFSEC ENO2 RBP4 PKIB B3GAT1 FXYD3 SLC6A12 ITGA10 ADHFE1 HCN2 ARFGAP3 ACTRT3 TRIM9 SLC15A4 H2BC11 IL6ST RASEF OSBPL3 SLC5A3 MECR DLGAP1 TM4SF4 STK32B ACE2 ARHGAP22 CIP2A KLF3 TCF23 PLEK2 TRPV6 ADCY1 BNIP3L TMEM198 ARHGAP26 SLC6A6 SLFN5 RAPGEF3 UBD BASP1 CREB3L1 LRATD1 RPL36A RHOF ZNF469 GPR39 TMEM92 BIN3 MYRF ZNF552 RUMY4 SLC7A6 PRR15 PIGZ SCRN2 NQO1 ARRDC1 MYO5B FAM180A PREX1 LINGO4 SSBP3 WDR38 ZNF704 CD44 PALM3 FSBP EGR2 H3-5 PRKCE FGF1 BCHE FAM184A TSPAN2 PCDHA6 THRA AHNAK CNN1 AR TCF7L2 ATG13 MUC15 FHDC1 CTRC TENM3 ZBTB7B CTTNBP2NL CCN5 TENM2 PYGM FUOM ST6GALNAC3 SULT2B1 BUB3 SLC24A4 ERI1 LMNTD2 CHRNA3 EDEM2 SPECC1 S100A3 CDC37L1 FBXL13 GMPPA GTSE1 SCG2 KCNS1 ANK2 GNG4 RGS11 GPR4 IP6K3 CHRNA10 LFNG PEMT MEIS3 PLCB4 SP140 BRSK2 TPM1 LGR5 NCAM2 IGLL1 SPAG5 ATP6V1C2 ERBB3 SIDT1 SATB2 FGF12 KCNK2 LRRN4CL KRT18 GRK4 CYP3A5 MUC12 LRRC45 SOX9 CISD3 TGFB2 ROCK2 LMTK2 SLC22A4 C11orf97 RNF39 GPX2 BNIPL SGPP1 PPP2R2B ANKRD55 KRT37 CDC42SE1 MIA2 PDE8A ATP2B4 SPINK1 AHCYL1 ALDH3B2 DHODH TP53I11 BNC2 DDX3X ERI2 SIK2 LIF TMSB4X RASGRF1 KDM4C SDK2 AP1AR PPP1R36 ARHGEF39 TLCD3B PTGER1 CDHR2 CYP4F3 TMEM212 HABP2 PTGIS C1orf116 PCSK6 FARP1 SLC6A9 FAM229B SPATA13 NEK2 MTMR3 PDGFD RHBDL3 CMTR1 PCDH1 ETNK2 SLC1A2 ETNPPL B4GALNT3 KIF2C UBASH3A NECAB1 CTDSP1 ZCCHC10 TOX3 RNF207 TTC21A MAP1LC3B2 CCDC80 PEX3 PPP1R15B PHACTR3 RBMS3 IL1RN AP1S3 CEP83 RAB24 NTRK3 ZNF587B PIGF CSTF1 ZSCAN2 CSTPP1 SFTA2 C1QTNF6 CYP4B1 KAT2B LIPC CDCA2 TDRD9 LLGL2 ARHGAP42 CIART AADACL4 H4C8 EPHB1 PRR11 MYL10 TBC1D1 CADPS PPP4R3A LIMS1 ANKRD49 GLT8D1 PIWIL4 UNC5A C16orf54 MAG TPSAB1 SEMA3G POU5F1 TOM1 NNT CBLN4 PGLYRP4 HSPA6 CACNA1B TMEM231 MXD3 WNT2B MUTYH C3orf52
Column: 41598_2018_29462_MOESM2_ESM.xlsx-TableS15-Unnamed_3
Caption: cycle and these were combined as proliferative (P) stage for most subsequent analyses (Table **S1**)  Dataset 2

Genes (892): HAAO C1orf116 SLC18A2 RYR1 MANEAL AGT TACC3 ERI2 AQP3 KIF12 KCNK15 RINL ZMYND8 FHDC1 KMO DNAJB6 HSD17B14 ESS2 MN1 CIP2A CLDN8 BEND6 ELN FGF18 S100A3 MUC5AC KCNH3 TRIM9 GRB7 RHBDL3 MTUS1 ALOX15 ADK SULT1A2 DEDD PMEL CNIH3 ZNF536 BCL2L12 LRATD1 MBNL1 KRT24 GNG4 SLC51B BUB3 RNF125 SGMS1 SNTN TIFA LGALS9 KCNB1 PDLIM3 GPR143 EPHA4 STXBP4 PDGFD GNA12 ARHGAP22 PAX8 ATP8B3 PRKCE C3orf52 LSS CHRNA5 MECR PCDH1 ZDHHC20 LPIN2 CAPN8 TAFA5 TNFRSF11B HERC3 DICER1 SSBP3 JUP CYP24A1 SCG2 CACNA1B GUCA1B RERGL TNFRSF6B ADM5 TCF23 ACBD6 PRDM6 TRIM17 RBP4 CYP4F11 CHD3 GAL3ST1 MPST RUMY4 SPINK1 SIDT1 ESRP2 PKHD1L1 TMED6 CAPN3 UBASH3A PTPRO CDHR2 BIN3 TANK KCNIP4 ZNF552 LIMK2 VIPR2 SYNGR1 CCBE1 REPS2 TESMIN PASK AHCYL1 PPP1R12B PDE4DIP APBB2 TSC22D3 SYT3 HMGCS2 RDM1 AKAP7 TP53I11 B3GAT1 FAM234B DCUN1D2 COL28A1 A1BG ARFGEF2 FXYD4 PDF AJAP1 DOCK5 ZBTB7B DOK7 ARL4A MKI67 SCAMP5 WDR38 ANK2 ADAM12 CFAP45 HECW2 PDGFB TSC1 NT5DC3 LTF NIPAL2 STMN3 GPER1 HIP1R AADACL4 RGS16 ANO4 MINDY1 TLCD3B CORO6 STXBP1 NRXN1 PPP1R36 SHISA2 CDH3 RARRES1 ACY3 SLC2A9 GNL3 CTDSP1 NPR3 MUC12 ELK4 APOM PIWIL4 FIMP1 P4HA1 ATP2B2 MYRF NQO1 C8orf34 ORAI2 SEMA3A GLIS3 REEP1 TRPV6 PPARG IL1RN CAMK1D IKZF2 CCDC68 IL6ST ABCC9 SLC25A51 GABPB2 TMEM198 PKIA KCNS1 TMPRSS3 BMPER IL11RA DNM1 CRB1 TNFRSF18 FARP1 FXYD2 ANO2 LMNTD2 GDPGP1 RNFT2 CCDC117 MRFAP1L1 PFKFB2 MGLL CUX2 BAG1 AHNAK NCCRP1 AOX1 CUTA SLC1A2 MAX NFE2 MYOZ3 TMEM258 TCF7L2 CCDC80 FAM110C BNIP3L TMSB4X STK32B MAP1LC3B2 EPG5 EGR2 LPIN3 BASP1 IGDCC4 PALM3 ATAT1 AP1AR DKK1 PDZK1 SAXO5 ARRDC1 GLI1 SMTNL2 GPRIN1 MICA NACC2 PLA1A ZC3H12A GP2 PTPRN2 ETNK2 LETM2 BNC2 HPN RASAL1 H2AC7 HNRNPM BBS5 KCNF1 DLG3 LRRN4CL SCRN2 DLGAP1 TSPAN2 TPGS1 SFXN5 WHRN SLC15A4 ANKRD49 RGS6 CSTF1 DOP1B RAPGEF3 H2AC18 HSPA6 AZGP1 EBAG9 ATPSCKMT CREB3L1 LMF1 LRRC26 LIN7B DENND3 SLFN5 LIMS1 NTRK3 AURKB IRAG1 GATM CCN4 KCNS2 TNFAIP2 LRRC8C IL17RB KLF10 CYP4X1 CLSTN3 ECE2 PWWP2B BRCA1 EDEM2 ADPRHL1 ADAM23 RGS11 DTNBP1 TH SLITRK6 KRT80 KREMEN2 EEFSEC SP140 PDE8A OXER1 TMC1 SERINC5 MTCL2 PPP2R2B BCHE PHLPP1 PPP4R3A PLAAT3 MFAP2 H2AC11 CLIC5 COXFA4L3 GAD1 PTGER1 CA9 GMPPA SORCS2 TNS2 LRRC15 KAT2B C12orf60 ERICH3 DNTTIP2 QTMAN H4C8 SLC60A1 TENM3 PAGR1 UNC5A PHACTR3 SLC24A4 CDYL2 HTRA4 COL24A1 RPL36A LIF GRB14 CCDC171 SLC16A6 REN TGM2 FAM181A C17orf75 OSM TXNDC5 IGF2 BCAS3 IL7R LIPC STAP2 CEP83 SERPINA1 FERMT3 TMEM212 ARHGAP26 TMEM252 TJP2 ENO2 PRR4 TTC21A SDHAF1 SAMD14 ERI1 MTFP1 SPATA13 SATB2 SH3BGR SNAP25 SLC6A12 NEK2 MRC2 CAMSAP3 LFNG PGLYRP4 DCANP1 PKIB KLRF1 KRT37 FSBP CRISP2 LAMA3 SAPCD2 C1QTNF6 NRIP2 CDC42SE1 PKP3 SULT2B1 CISD3 UBD LGALS3 DNAJB5 TLR6 LKAAEAR1 BTBD6 ASCL1 SUN1 FBXL16 ST8SIA1 LMOD1 SPC25 IGSF9 RASEF TTYH2 SEC14L2 RWDD1 OAZ3 CTRC FUOM PSEN1 SEMA3D HS6ST2 MUCL3 CRACR2A TMEM92 NPHP1 PIP4K2B EGFL7 ATP2B4 ETNPPL FOXP1 SPECC1 UBE2D2 GALC ZCCHC10 RGS7 CDCA2 LOXL1 CLDN11 LAT2 TCAIM MDK CDT1 SHROOM1 CLDN4 PCDHA2 PLEK2 GINS4 ARHGEF39 CDK2 CADPS ZPLD1 LRRC31 ZNF236 ROCK2 RHPN1 LDHD PKP4 GLIS2 CD44 GEM IGLL1 SPDEF PDE6B PLCB4 MYL10 C3orf18 RAB24 BIK ABCA3 ST6GALNAC3 TPSB2 PYGM NTM C1orf105 BCL7A ABLIM2 TP63 SLC2A12 SH3BP2 AGMAT C7 STEAP4 PCSK6 SLC6A9 PRR15 PRELID1 ESPL1 PEBP4 GPR4 ABCG2 SPTBN1 KLK1 RPP25L BANK1 OSR2 PTPN14 IGHMBP2 FABP6 CAND2 SLC6A17 TGFB2 TOX3 LCAT SEMA3B ATG13 SUSD4 TMPRSS13 MYO5B GAS6 MAL POU5F1 PTGIS RRM2 CHRNA10 S100P ABAT H2BC11 ZNF704 ARFGAP3 CACUL1 RASD2 HCN2 TCF12 KIF23 GET4 BRSK2 SLC6A6 ZNF586 ACTRT3 CTTNBP2NL RBM20 H2AC8 SHC2 CYP3A5 CLSTN1 DEGS2 KANK4 SGPP1 FAM184A H2AC21 ZNF385B FBXL13 SLC39A3 NCAM2 GAREM1 GRHL1 SYT1 CYP4F3 LBH GIGYF2 COL22A1 BAIAP2 RNF212 SUGP2 NR6A1 ARHGEF10L TMEM255B KIF2C ZNF597 RASGRF1 MUC15 GLYATL3 DRC8 ESPN CBLN4 PLCH2 PTCH1 TENM2 EXO1 KCNK2 MAG ALK LCNL1 KLF3 TAC4 BCO1 CNTN1 KLF6 DDX3X SLC5A3 HGD MAPK8IP1 CDK18 B4GALNT3 FGF12 MAST4 GCSAM PAX2 CHST13 AK2 NCF4 SPIDR NCALD CDC37L1 CCN5 ZNF608 BRF1 BEND3 MEGF6 MED23 ANKFY1 C17orf67 PRDM1 SLC47A2 SLC9A6 C11orf97 SLC7A6 SLC44A1 KLB FRAT1 FNBP1L C6orf132 FYB2 MUC13 PRR11 FAM222A NLRP3 BMP7 GAS2 CDK5RAP3 AQP8 ANXA13 ZNF556 SDK2 C1QTNF7 GREP1 PAG1 NECAB1 ATP6V1C2 RNF39 DNAJC16 SOX9 SFTA2 PTGS1 LYPD6B LRRC45 ENTPD5 KAT6B ERBB3 TPK1 PRKAR1B ITIH2 MIA2 CSTPP1 AZIN1 RUSC1 MXD3 ST8SIA2 PRKDC TDRD9 DHODH TCF7 NCF2 CNN1 RLN2 KRT34 IRF5 GDPD3 ADAM8 TPSAB1 SOX6 CXCL13 SYNE2 CHLSN PI4KA MBLAC1 GLCCI1 LPAR3 MTMR3 SCGB3A1 BICDL2 ARHGAP42 COMP PTGES MTHFR RNF207 PARD3 POU2AF3 FGL1 JAK1 PKMYT1 CENPA CSRNP3 COL27A1 PSRC1 MCF2L2 RAPGEF4 ECSCR GALNT16 TM4SF4 NNT CCL28 PREX1 IPPK FAM180A NTN4 VEZT WFDC3 CCL23 CMTR1 H3-5 IGFBP1 DGKA SLC45A3 CNGA1 CDCA3 GCOM1 LRP4 TMEM164 CORO2A FXYD3 DCLRE1C OSBPL3 ANKZF1 PCDHA1 TCF21 AP1S3 MUTYH FST GLT8D1 ANXA9 DAPK2 TOR1AIP1 FGF1 CHRNA3 CISH KCNH2 MAPK14 PBK RAP1A ADAM28 IP6K3 EDN2 AKNAD1 ANKRD29 LGR5 TBC1D1 SYTL2 FCGR3B AVL9 RHOF ATP2C2 AGTR1 SNCA SGO1 PDE6A PLA2R1 SPTBN4 MAD1L1 KRT18 DSP ZNF587B TOM1L2 EEPD1 LINGO4 TUBB2B CDHR3 EPB41L4B SEMA3G GTSE1 SIRT2 MB LAMB3 GAN ZNF3 MEF2A PRB1 GRK4 ZSCAN2 CNTROB PRB2 ADCY1 KIF3C FAM229B PTPRJ ZBTB7C PPP1R3B RELN GPX2 UVRAG PMEPA1 TMEM17 VASH2 SIK2 MCM7 CASZ1 KDM4C ITGA10 PC WNT2B COL26A1 WWOX HERC2 ACE2 PIGF SPAG5 ZBTB16 TMEM231 CCDC107 TCIRG1 DGKE ECE1 RUBCNL SACK1E PEX3 PDLIM7 BRAF CPB2 TMEM132D ARSB GPR39 EPHB1 FREM1 CP LMTK2 RAB11FIP4 TTC9 AKTIP PLEKHA7 C16orf54 SCNN1G PIGZ SLC7A9 ASS1 DIO2 LLGL2 HABP2 ASF1B CIART SV2A SULT1A1 RBMS3 PRMT7 TMPRSS4 ADHFE1 BPIFB1 NPM1 AR BIRC3 KIF5C TCF19 LRRC1 PPP1R14C ZNF469 OCA2 RPS6KA2 RCBTB1 RAB30 THRA ZNF286A NPAS2 PDCD6 BNIPL PEMT APOA1 CPT1A PIK3C2B PAMR1 GCLM IGDCC3 IRX5 ALDH3B2 CYP26A1 TRAPPC6B CAPN9 UGT8 SLCO3A1 TOM1 DTL TPM1 PCDHA6 SIAE PODXL2 MEIS3 CABLES2 CCDC85C ANKRD55 LY6G5C PPP1R15B FABP3 EFR3B LGALS2 HAP1 BTK CEP85L GNAO1 ADAP1 CYP4B1 ZSCAN22 SLC22A4
Column: 41598_2018_29462_MOESM2_ESM.xlsx-TableS15-Unnamed_4
Caption: cycle and these were combined as proliferative (P) stage for most subsequent analyses (Table **S1**)  Dataset 2

Genes (42): HMBOX1 MGMT STAT6 ZNF266 HMGN1 TSHZ2 HMGN2 BTF3 MKRN2 IRF6 EEF1A1 ZNF573 RBM7 DUS3L ZNF77 HABP4 TCFL5 ZNF626 CERS5 SLF1 MED4 ZFP14 PIAS2 TRIT1 CTNNB1 HOXB2 VHL POLR1E TIGD5 SCAND1 SMARCE1 RNF138 RYBP TRIM5 POLR1D HAX1 MBNL1 ARNT ZNF471 POLR2J CHURC1 ZHX2
Column: 41598_2018_29462_MOESM2_ESM.xlsx-TableS16-Unnamed_13; 41598_2018_29462_MOESM2_ESM.xlsx-TableS16-Unnamed_14
Caption: cycle and these were combined as proliferative (P) stage for most subsequent analyses (Table **S1**)  Dataset 2

Genes (204): DAXX TSC22D1 MYB SOX4 CASZ1 TOB1 NOCT OSR2 KLF5 SNAI2 BCL11A NDN SORBS2 ARID5B BNC2 NRIP1 HOPX HES1 DEPDC1B ZC3HAV1 NR2F1 ELF3 EBF1 STAT3 TSC22D3 BCL6 MCM4 NFIA CITED4 TCEA3 RAI1 PPARG TRIB3 NFIL3 JUNB DEPTOR AR HMGN5 IRF8 MCM2 MCM6 AHR NFE2L3 PGR NAP1L3 ADAMTS19 NR4A2 PLEKHA4 BMAL1 GATA2 HOXD11 TEAD4 ABTB3 ID4 CD36 RAI14 HIPK2 SOX15 TUT7 DACH1 IRX3 CARHSP1 ELL2 LARP6 CSRP2 ZNF219 KLF9 SOX17 HMGB3 NEIL2 RAD54B SALL2 RUNX1T1 HEYL PLAGL1 TEAD2 ZNF436 EYA2 RORC ING1 ZNF423 MET ZNF239 E2F2 RUNX3 ZNF589 SMAD9 FOXS1 MITF TWIST1 KLF6 NKD2 MCM7 DSP OVOL2 ATOH8 TEF BHLHE41 SLC22A4 ZNF611 TAX1BP3 RBBP7 TSHZ2 IRF6 JUN KLF4 PAX8 SPI1 NPAS3 MCM3 H1-2 PBXIP1 BTG2 BARD1 TLE2 RCOR2 IQCN FOXL2 MTF1 TLE1 ID1 TGIF2 HEY1 H2BC5 PER3 TRIP13 STAT4 EOMES PIR ZHX3 PTTG1 TARBP1 MSX2 PRDM1 PER2 CEBPD MLX SOX13 PLXNA3 IVNS1ABP SOX7 MYC ARNT2 CSDC2 ESR1 HES5 NOC4L ZNF594 PRRX2 MAFF TIGD2 TIMELESS ZSCAN31 ZNF738 FOXO1 BHLHE40 ANKRD22 TCF4 BTAF1 HMGB2 HOXA10 HNF1B SUGP2 HLX DMC1 JAZF1 CEBPA DBP PLEK FOXD2 ATF3 HOXA11 ZNF526 TIPARP GLIS3 HCLS1 ZFP36 POLR3H MSX1 NFIX ZDHHC11 ZNF789 TFCP2L1 HEY2 ELOB FHL2 THAP10 CRABP2 SIX4 MECOM RAPGEF5 LEF1 PSIP1 NFKBIZ HMGN2 EPAS1 THRA ZFP37 HTATIP2 PPP1R13L NFIB HOXB5 SMARCD3 CITED2
Column: 41598_2018_29462_MOESM2_ESM.xlsx-TableS17-Unnamed_8
Caption: cycle and these were combined as proliferative (P) stage for most subsequent analyses (Table **S1**)  Dataset 2

Genes (198): NPAS2 DEPDC1 NR1I2 ZNF114 HMGN3 ZNF682 IGHMBP2 TCF7L2 KLF3 ZNF618 PCSK6 IVNS1ABP ZNF641 RGS6 TBX19 EZH2 ZNF3 ZNF552 HOXA10 ZNF667 BACH2 PLEK2 GLI1 REST USF1 RNF125 TCF7 MEIS3 ZNF691 GABPB2 TWIST2 LENG9 THAP8 TP63 SP140 ZNF521 JADE3 PKNOX2 MEF2A PPP2R3B CREB3L4 ZBTB16 HES2 BRCA1 ZNF625 MLX TMF1 CUX2 KAT6B HOXA13 ZNF385B FOXP1 LGR4 SUGP2 EGR2 ZSCAN12 PPARG ZNF608 RGS7 KAT2B POGZ POU5F1 SIX2 SLA2 ZNF611 LZTS1 MXD3 GLIS2 IRX5 ZSCAN2 ZXDA MAX VGLL1 DSP GLIS3 ZNF566 ESPL1 PPARA NAP1L2 THRA H2BC11 TCF19 E2F7 ZNF276 SOX6 EEA1 FOXM1 ZFP91 ZNF280B SOX8 RAPGEF4 IKZF2 ZNF704 PHF21B CDX1 ZBED2 SIRT2 TOX3 MRRF IRF5 ZNF454 KLF10 SLC22A4 RBM20 ZNF469 ZNF326 JMJD1C FOXD4 MKX MLLT10 ZFP62 TCF12 RAPGEF3 ZNF268 YTHDC1 IRF2 GRHL1 PAX8 ZNF417 ZSCAN31 ZNF556 BATF3 SPDEF PAX2 ELK4 BCL11A NKX3-2 SEC14L2 SSB ZNF580 OSR1 NME2 ZBP1 PHOX2B DDB2 PHF19 PKHD1L1 ZDHHC15 TCF21 MSC ZDHHC21 ZNF236 CREM TSC22D3 SOX9 DEPDC7 CASZ1 KDM4C MCM7 GMEB1 RGS11 PRRX1 OSR2 ZNF286A ZBTB7C HIC1 ZNF711 HOXA4 KLF6 ANKZF1 NFE2 PRDM6 L3MBTL4 ELF2 RORA PER1 TOX2 ETV4 ZSCAN22 GABPB1 C1D PRDM1 TCF23 PATZ1 RBFOX2 HOXA2 CBFB DEDD ZNF536 ANKRD22 MST1R MNDA CREB3L1 MYCN POU5F1B ASCL1 EED MEF2C PRB3 MINK1 ZNF597 RBL1 CD36 ZNF586 ZBTB7B ZFP69B ZNF224 FOSL1
Column: 41598_2018_29462_MOESM2_ESM.xlsx-TableS18-Unnamed_5
Caption: cycle and these were combined as proliferative (P) stage for most subsequent analyses (Table **S1**)  Dataset 2

Genes (38): ADAM32 GSTM1 MRPL43 ST7L NBPF3 PSG4 ZNF155 HBG1 SEMA4G CLEC12A RAB29 CAPN9 KLK7 SIGLEC14 KLF11 SLC2A5 UGT2B10 RORA FXYD3 ARRDC3 BRWD1 GRHL2 TMED6 CHST13 ATP6V1G2 ZNF596 ARRDC4 TMEM107 DENND3 VAPA LDHC RAB14 MYOC TAFA3 SLC28A2 RPS6KA2 SPG7 MAG
Column: 41598_2018_29462_MOESM2_ESM.xlsx-TableS19-Unnamed_6
Caption: cycle and these were combined as proliferative (P) stage for most subsequent analyses (Table **S1**)  Dataset 2

Genes (53): PEX5 HLA-C SRR SRP14 ANAPC13 SH3YL1 INPP5E OAS1 DSTYK RABEP1 SOCS5 ZFAND2A LTBR PIGP RNF167 CAV1 HFE IRF6 KDELR3 CASP9 ADAM15 ARNT ERAP2 PEX6 LIG3 ATP13A1 ACCS TYW1B CENPQ MFF RASIP1 N4BP2L2 AZIN1 CERS5 LYZ ORMDL1 ITPA MKRN2 CBS TRPC4AP MAU2 ACYP2 ABHD12 WARS2 UBE2L3 TMEM107 MRPS21 CDK5RAP2 MIX23 GRINA BTN3A2 CPNE1 RBMS2
Column: 41598_2018_29462_MOESM2_ESM.xlsx-TableS22-Unnamed_9
Caption: cycle and these were combined as proliferative (P) stage for most subsequent analyses (Table **S1**)  Dataset 2

Genes (12): BLTP3A UBE2L3 MARCHF2 ATP13A1 ERAP2 ATP5MC1 BTN3A2 ATP6V1G2 BTN2A1 PEX6 RPS26 WARS2
Column: 41598_2018_29462_MOESM2_ESM.xlsx-TableS23-Unnamed_3
Caption: cycle and these were combined as proliferative (P) stage for most subsequent analyses (Table **S1**)  Dataset 2

Paper: PMC6065421 (part 3 of 4)
